Paper: PMC8772460
Source: Rummagene, which extracts columns of genes from supplementary tables. Genes are given as human symbols even where the study used another organism, and not in the table's order.

Column: jitc-2021-003779supp002.xlsx-TableS6-Table_S6_Genes_significantly_correlated_with_microbial_diversity_in_LUSC_and_LUAD
Genes (586): AAK1, ABCA5, ABHD17A, ACAD11, ACCS, ACIN1, ACTB, ADAMTS13, ADAT2, ADIPOR1, AGAP4, AGAP6, AGO4, AIP, AKAP17A, ALKBH7, ALS2, ANAPC11, ANKRD17, ANKRD23, ANKRD36, ANKRD36B, ANKS3, ANKZF1, ANO10, ANO9, AP1G1, AP1G2, AP2S1, APBB3, ARF5, ARGLU1, ARHGAP1, ARHGAP33, ARID2, ARID4B, ARPC4, ASB16, ASH1L, ATAD2B, ATAD3B, ATAT1, ATG16L2, ATG7, ATOX1, ATP2A1, ATP5F1D, ATP5MF, ATP6V1F, ATXN2, B3GAT2, BABAM1, BACC1, BAZ2B, BBLN, BDP1, BIRC6, BLTP1, BOD1L1, BPTF, BRICD5, BTAF1, C11orf68, C19orf53, C20orf204, C21orf58, C6orf163, CACNB1, CALML6, CAPG, CAPN10, CAPRIN2, CARD19, CASP8AP2, CATSPER2, CBFA2T2, CCDC14, CCDC142, CCDC144A, CCDC150, CCDC154, CCDC18, CCDC57, CCDC66, CCDC85B, CCNI, CCNL1, CCNL2, CCNQ, CCNT2, CDAN1, CDK10, CDK11A, CDK3, CDK5RAP3, CELF6, CENATAC, CENPT, CEP152, CEP162, CEP290, CEP295, CEP95, CFAP44, CHCHD5, CHD6, CHTF18, CLASRP, CLDN15, CLHC1, CLIC1, CLK1, CLK2, CLPP, CNTD1, COL11A2, COL27A1, COPE, COPS9, CPAP, CPT1B, CREBZF, CRYGS, CSAD, CYP2D6, CYP2D7, D2HGDH, DBF4B, DBNL, DCAF4L1, DCST2, DDX17, DDX46, DDX55, DGCR8, DICER1, DIDO1, DMTF1, DNAJC16, DNAJC27, DNHD1, DOC2A, DPH7, DRAP1, DYNLT2, ECHDC2, EDRF1, EEF1A1, EEF1G, EGFL8, EIF3G, ELOB, ELOF1, EME2, ENGASE, ENO3, EVA1B, FAM133B, FAM156A, FAM174C, FAM186A, FAM193B, FAM32A, FAM76B, FANCA, FAU, FBF1, FGF17, FIS1, FKBP8, FNBP4, GABBR1, GABRE, GADD45GIP1, GAPDHS, GARIN1A, GEN1, GET3, GIGYF1, GK5, GNA15, GNRH1, GOLGA6B, GOLGA6L10, GOLGA6L9, GOLGA8A, GOLGA8B, GPR75, GPX1, GPX4, GRIPAP1, GSDMB, GUK1, GXYLT1, H2AJ, HCN3, HECTD4, HEXD, HNRNPA2B1, HNRNPH1, HOOK2, HP1BP3, HSF4, IFT80, ING5, INO80D, INPP5E, INTS6L, ITGB1BP2, JMJD7-PLA2G4B, JOSD2, KANSL3, KAT2A, KCNAB3, KCNIP2, KCNMB3, KHDC1, KHDC4, KIAA0232, KIF3A, KIFC2, KLHL17, KNTC1, KRIT1, KXD1, L3MBTL1, LAMA5, LAMTOR4, LCN12, LENG8, LGALS1, LHX4, LPIN3, LRP6, LSM7, LSMEM1, LUC7L, LUC7L3, LY6G5B, LYG1, LZTR1, MAMDC4, MAN2C1, MAPK8IP3, MARCHF2, MATCAP1, MAVS, MBD6, MBTD1, MDM4, MED13L, METTL3, MGA, MICOS13, MIF, MIGA2, MOB1B, MPG, MRPL4, MRPL54, MRPS24, MSANTD2, MSH5, MSL1, MST1, MTCP1, MTERF2, MTX3, MVB12A, MYDGF, MYH3, MYH7B, MYO15B, MYSM1, MZT2B, NAA16, NAA40, NACA2, NAPB, NDUFA11, NDUFA13, NDUFA3, NDUFB7, NDUFS7, NEIL1, NEURL4, NFAT5, NINL, NIPSNAP3B, NKTR, NNAT, NOSIP, NPEPL1, NPFF, NPHP3, NPIPB3, NR2C2, NSD1, NXF1, OAZ1, OBSCN, OFD1, OGFOD2, OGT, OST4, OTUD3, PABPC1L, PABPN1, PAFAH1B2, PAN2, PAQR6, PASK, PAXBP1, PBRM1, PCGF3, PCP2, PFN1, PGGHG, PGLS, PGS1, PHACTR4, PHC3, PIDD1, PIF1, PIKFYVE, PILRB, PJVK, PKD1, PLA2G6, PLGLB2, PLIN1, PLXNB1, PNISR, PNN, POGZ, POLQ, POLR2F, POLR2L, POP7, PPFIA4, PPIAL4G, PPP1CA, PPP1R3E, PRICKLE4, PROCA1, PRP4K, PRPF38B, PRPF39, PRPF40B, PRR22, PRRT2, PSMC3IP, PTCH2, PUM2, RABAC1, RAD9A, RANBP2, RBBP6, RBFOX3, RBM12B, RBM25, RBM33, RBM39, RBM6, RC3H1, RECQL5, RELCH, REV1, RGPD3, RGPD4, RGS10, RHOA, RHOC, RHOG, RHOT2, RNF207, RNPC3, ROMO1, RPL10, RPL12, RPL13, RPL13A, RPL14, RPL15, RPL18, RPL18A, RPL19, RPL23, RPL23A, RPL24, RPL27, RPL27A, RPL28, RPL29, RPL30, RPL31, RPL32, RPL34, RPL35, RPL35A, RPL36, RPL37A, RPL38, RPL7, RPL8, RPLP1, RPLP2, RPS10, RPS11, RPS13, RPS14, RPS15, RPS17, RPS18, RPS19, RPS2, RPS21, RPS23, RPS25, RPS29, RPS3, RPS5, RPS6, RPS8, RPS9, RPSA, RPSA2, RSKR, RSRC2, RSRP1, RWDD3, S100A6, SAPCD1, SCNN1D, SDR39U1, SEC31B, SELENOM, SERINC4, SF3B5, SFI1, SFSWAP, SGSM2, SH2B1, SH3BGRL3, SH3GL1, SIN3B, SLC23A3, SLC26A1, SLC39A3, SLC7A9, SLC9A5, SLTM, SMG1, SNAPC2, SNAPC4, SNRNP70, SNRPD2, SNU13, SON, SOS1, SPATA25, SPDYA, SPDYE1, SPIN3, SPPL2B, SPRN, SPTBN5, SREK1, SRRM5, SRRT, SRSF10, SRSF11, SRSF5, SS18L1, STPG3, STRC, STX16, SUGP2, SULT1A3, SUPT7L, SYCP2, TAF1, TAF1C, TARDBP, TAS2R14, TAS2R20, TAS2R4, TBC1D3, TBC1D3B, TBC1D3H, TCERG1, TEKTIP1, TEPSIN, TET3, THOC1, THOC2, TIA1, TIMM13, TJAP1, TMBIM6, TMEM160, TMEM259, TMSB10, TNFRSF25, TNFSF12-TNFSF13, TNK2, TNRC6A, TOP3B, TRAPPC2L, TRAPPC5, TRIM33, TRIM52, TRIR, TRMT112, TRPV1, TSC1, TSPO, TSSK3, TSSK4, TTC14, TTLL3, TUBG2, TUBGCP6, TWF2, UBA52, UBL5, UBN2, UBR3, UPF3B, UQCR11, USF3, USP24, USP34, USP6, UVSSA, VAMP1, VPS54, WDR26, WDR27, WDR83, WDR83OS, WDR90, WDR97, WSB1, YIF1A, YIPF2, YJEFN3, YJU2B, YTHDC1, ZBTB40, ZCCHC8, ZDHHC17, ZDHHC23, ZFC3H1, ZGLP1, ZGRF1, ZNF169, ZNF182, ZNF236, ZNF248, ZNF276, ZNF292, ZNF326, ZNF335, ZNF337, ZNF33A, ZNF354B, ZNF37A, ZNF397, ZNF445, ZNF449, ZNF513, ZNF514, ZNF518A, ZNF581, ZNF589, ZNF594, ZNF621, ZNF638, ZNF692, ZNF700, ZNF707, ZNF789, ZNF84, ZNHIT1, ZSCAN29
